Source: Rummagene, which extracts columns of genes from supplementary tables. Genes are given as human symbols even where the study used another organism, and not in the table's order.

Genes (5): PI3, SERPINA4, SERPINA1, SERPINB1, SERPINB5
Column: JCPE-51-1665-s001.docx-0-Sample_ID; JCPE-51-1665-s002.xlsx-Table_S1-Supplementary_Table_S1_The_demographic_information_and_clinical_parameters_of_patients_for_scRNA-seq

Genes (137): TPM3, FOS, PNRC1, ACTG1, UBC, PPP1CC, CEBPG, DES, EIF1, CEBPD, NR4A1, DCN, BRD2, H3-3B, HSPA5, ANKRD1, NFKBIZ, MYD88, NPPC, CXCL1, ZFP36L2, ZFAND5, ID3, EIF5, ERRFI1, TRA2A, PCF11, IFRD1, CSRNP1, WAC, DNAJA1, MAFF, BTG1, SLC10A6, GEM, PXDC1, PHLDA1, MYC, PNP, IER5, IRF8, GADD45A, IER2, HSPA1A, IER3, GCC1, KLF4, ZC3H12A, HIPK3, RASSF1, TIPARP, MYADM, ITPKC, TUBB4B, EGR2, TAGLN2, PPP1R15A, HSPA1B, NCKAP5L, PDE4B, NCOA7, IL6, STAT3, EGR1, FOSL2, DNAJB4, ATF3, RAP1B, DDX3X, SRSF7, SBNO2, ZYX, FOSB, SAT1, ZFP36L1, HSP90AB1, HSPH1, JUN, BAG3, HSPB1, SERPINE1, JUND, ATF4, HSP90AA1, SQSTM1, BTG2, JUNB, DDX5, MAFK, HSPE1, LITAF, DNAJB1, SRSF5, IRF1, SOCS3, MIDN, ERF, IDI1, RHOB, NOCT, KLF6, ARID5A, PER1, NFKBIA, TRA2B, ERFE, USP2, DUSP8, TRIB1, KCNE4, SDC4, SLC38A2, OSGIN1, CCN1, TPPP3, TNFAIP6, GADD45G, CEBPB, BHLHE40, NOP58, MCL1, RIPK1, KLF9, HSPA8, TNFAIP3, SLC41A1, OXNAD1, TUBB6, CCNL1, ODC1, DUSP1, SKIL, ZFP36, KLF2, RHOH, SRF, LMNA
Column: JCPE-51-1665-s002.xlsx-Table_S3-Supplementary_Table_S3_The_list_of_Dissociation-Associated-genes

Genes (136): FOSL2, ERF, CEBPG, GCC1, USP2, SERPINE1, DDX3X, HSPA5, ZFP36L1, CSRNP1, PPP1R15A, PPP1CC, ITPKC, NCKAP5L, PHLDA1, NFKBIA, PXDC1, ZFP36, NOP58, ZC3H12A, KLF2, STAT3, SRSF7, SRF, SBNO2, BHLHE40, PDE4B, BTG2, JUN, PCF11, ANKRD1, SKIL, ZFAND5, IFRD1, RHOH, DNAJB1, TNFAIP6, HSPE1, TRA2A, TNFAIP3, BAG3, SOCS3, MAFK, FOS, KLF9, IER2, DCN, RAP1B, ODC1, OSGIN1, SLC41A1, UBC, HSP90AB1, MIDN, EGR1, HSPH1, ZFP36L2, PER1, TUBB6, KLF4, NFKBIZ, NCOA7, KLF6, BTG1, ERRFI1, HSP90AA1, TUBB4B, RASSF1, ID3, SLC10A6, SLC38A2, LMNA, HIPK3, SQSTM1, RHOB, JUNB, BRD2, HSPA1B, EIF5, DNAJA1, HSPB1, ATF4, ERFE, DES, ARID5A, DUSP8, FOSB, DUSP1, TRA2B, SAT1, IRF8, ZYX, TRIB1, CCNL1, MAFF, GEM, OXNAD1, SDC4, GADD45A, PNP, CEBPB, IER3, CXCL1, SRSF5, IL6, H3-3B, CCN1, DNAJB4, TPM3, RIPK1, IER5, KCNE4, NPPC, LITAF, MCL1, EIF1, NR4A1, TIPARP, PNRC1, JUND, MYD88, MYC, HSPA1A, MYADM, IRF1, DDX5, GADD45G, IDI1, HSPA8, EGR2, TPPP3, TAGLN2, WAC, ACTG1, CEBPD, ATF3
Column: JCPE-51-1665-s002.xlsx-Table_S5-Supplementary_Table_S5_Mean_of_Dissociation-Associated-genes_of_each_sample; JCPE-51-1665-s002.xlsx-Table_S6-Supplementary_Table_S6_Percentage_of_Dissociation-Associated-genes_of_each_sample

Paper: PMC11651718
